Paper: PMC9144298
Source: Rummagene, which extracts columns of genes from supplementary tables. Genes are given as human symbols even where the study used another organism, and not in the table's order.

Column: metabolites-12-00410.nxml--Gene_Name
Caption: the LightCycler480 PCR system (Roche, Basel, Switzerland). The primer sequences used were as listed (**Table 1**)  Primers for qPCRCADDHODHUMPSNME1CTPSRNRUPP1Actin Beta
Genes (7): CAD, CTPS1, DHODH, NME1, NR2E3, UMPS, UPP1
